Gene lists read by software from the paper's tables and supplementary files (Rummagene). Names were converted to human gene symbols, whatever the organism studied; row order is not kept.

Genes (81): TRIB3, IYD, TROAP, SLC34A1, MTURN, PAEP, VSX1, LBP, PLG, MUC12, SAA2, C3orf85, MYBL2, DMRT3, ZIC5, ANO4, SERPINA5, SLC60A1, SLC22A8, ZIC2, SUSD4, ESRRG, AVPR1B, ALDH6A1, ATP8B3, KRT78, CDH4, IBSP, GOLGA6L2, SLN, INHBE, NEIL3, STMN2, IGFN1, SULT2B1, KIF18B, CLIC5, AQP9, SAA4, TMEM45A, SAA2-SAA4, HRH2, PITX1, CTHRC1, AURKB, SCG2, IL20RB, GRIK5, DUSP9, EPB41L4B, G6PC1, ALDOB, BARX1, TF, DPP6, CRHBP, RNASET2, FREM1, IGF2BP3, LHFPL5, SAA1, TNNT1, CNPY1, ARID3C, HP, ANKRD33, B4GALNT4, TLCD3B, SH3GL3, MSC, SBSN, F2, WFDC10B, PTH1R, HOXB13, ABAT, SLC17A9, ZP1, ITPKA, ADAMTS14, PKD1L2
Column: 12967_2022_3772_MOESM2_ESM.xlsx-Sheet1-gene_name
Caption: 131 DEGs in ccRCC tissues compared with peritumoral tissues (Fig. 1a and Additional file **2**)  Additional file 2: Table S2. Differentially expressed genes were listed

Genes (56): SCG2, SLC17A9, DMRT3, PITX1, TLCD3B, KRT78, GOLGA6L2, WFDC10B, HOXB13, HRH2, SAA2-SAA4, LBP, TNNT1, SAA2, CTHRC1, STMN2, ANO4, SBSN, HP, MYBL2, ARID3C, RNASET2, IL20RB, INHBE, KIF18B, IGFN1, CNPY1, BARX1, ZP1, PAEP, ATP8B3, MUC12, AVPR1B, ANKRD33, IBSP, AQP9, MSC, LHFPL5, TRIB3, IGF2BP3, ZIC5, ZIC2, VSX1, AURKB, ITPKA, SLN, NEIL3, TROAP, SAA1, ADAMTS14, SAA4, F2, B4GALNT4, TMEM45A, CDH4, TF
Column: 12967_2022_3772_MOESM2_ESM.xlsx-candidate_genes-gene_name
Caption: 131 DEGs in ccRCC tissues compared with peritumoral tissues (Fig. 1a and Additional file **2**)  Additional file 2: Table S2. Differentially expressed genes were listed

Paper: PMC9719260
